Gene lists read by software from the paper's tables and supplementary files (Rummagene). Names were converted to human gene symbols, whatever the organism studied; row order is not kept.

Genes (235): FCRL2 CCR7 RCAN3 TCL1A SEL1L3 BTK GNG7 GZMB CD160 HSPA5 PAX5 CCDC50 HHEX SYNGR1 ZEB2 NCF4 CIAO2A ANXA1 CD19 OPN3 CHPT1 NCAM1 ITM2A EAF2 CEP78 HLA-DRB1 PDE4B SMIM14 LTB CD74 IFT57 GZMH PHACTR1 EVI2B TESPA1 SNX22 IRF8 RALGPS2 ADAM19 HLA-DQA2 TCF7 PDK1 CMC1 ICOS RPS12 BIRC3 NIBAN3 RETREG1 MEF2C HLA-DRA HLA-DRB5 CD69 CD84 CD38 OXNAD1 IL7R MAL CXCR4 FCGR3A CD37 FYB1 P2RX5 HLA-DMB JUN CLIC3 TP53INP1 STX7 CD79B CD22 GSTP1 HVCN1 YBX3 NCF1 TCF4 ARID5B BANK1 TRABD2A RUBCNL KIAA0040 BEX3 DNAJC10 GAPT CAMK4 RNASET2 PTMS ALOX5AP CTSC ORAI2 TNFAIP3 XCL2 CLMB PLEKHO1 SOCS3 CD83 RPS6 BLNK EZR LAIR2 HOPX ACTN1 DAPP1 CYBB NCOA3 KMO PPP1R14A FCRL1 USP6NL CCL4 QRSL1 TSPAN13 CCL5 CD55 FAM3C AFF3 IL32 ID2 MTSS1 MARCKS LY86 THEMIS S100A10 HLA-DMA BCL11A PKIG NOSIP SCPEP1 SRGN CIITA C12orf75 ALOX5 HERPUD1 LDHB ABI3 PCED1B CD3G AKR1C3 TRAT1 INPP4B RNASE6 GPR155 TPD52 CD72 DUSP1 TNFRSF18 PPA1 SAV1 SELL CYB561A3 VPREB3 BCL11B MIS18BP1 MS4A1 ADAM28 NR4A2 B3GNT7 CD3D RAB30 HLA-DPB1 HLA-DPA1 FGFBP2 FCER1G IGLL5 CALHM6 FCRL5 SWAP70 HLA-DQB1 PIM1 CD8A NFKBIZ PTGDS SNX2 IL6ST PRDM1 HDAC9 BCL7A CD79A OSBPL10 LYN GZMK CD40 BASP1 FCER2 PPM1K MYC BACH2 PLPP5 CDCA7L CTSH RPS18 TMEM154 ITGA6 CD27 S100A4 TLR10 IGFBP7 FCGR2B KLRC1 RHOC LYL1 FCHSD2 FCRLA WASHC4 STRBP ZFP36L1 RPS8 LEF1 RPLP0 ARMH1 S100B WDFY4 GNLY BLK PDLIM1 XBP1 DUSP2 CPNE5 POU2F2 SCIMP TYROBP MYBL1 LAG3 RGS10 IL4R EBF1 TMEM156 COBLL1 KLRG1 IFNGR2 MARCHF1 CD8B ADTRP ISG20 HLA-DQA1 SPIB POU2AF1
Column: 12887_2021_2754_MOESM2_ESM.xlsx-Sheet3-Table_S2_Different_expression_genes_in_B_cell_and_T_cell
Caption: By comparing co-upregulation of expressed genes, we found that three DEGs (IL7R, CD3D and CD**2**)  Additional file 2: Table S2. Different expression genes in B cell and T cell

Paper: PMC8201934
